Paper: PMC10345963
Gene lists read by software from the paper's tables and supplementary files (Rummagene). Names were converted to human gene symbols, whatever the organism studied; row order is not kept.

Column: ccr-22-2535_supplementary_table_s2_suppts2.xlsx-Supp_Table_2-Unnamed_2
Caption: Table S2: Protein phosphorylation events distinct in αEPHA2-Cond and cIgG-Tr cells  Click here for additional data file
Genes (914): AAK1, ABCC4, ABCC5, ABCF1, ABI2, ABL2, ABLIM1, ABRAXAS1, ACBD5, ACIN1, ACLY, ACSS2, ADAM17, ADAM9, ADD1, ADD3, ADNP, ADRM1, ADSL, AFAP1, AFDN, AGFG1, AHCTF1, AHNAK, AHNAK2, AJUBA, AKAP11, AKAP13, AKAP17A, AKAP8, AKT1S1, ALG3, ALKBH5, ANKRD17, ANLN, ANTXR1, ANXA2, AP3B1, APBB1IP, APOB, ARFGAP1, ARHGAP1, ARHGAP12, ARHGAP23, ARHGAP29, ARHGAP5, ARHGEF12, ARHGEF2, ARHGEF26, ARID1A, ARID4A, ARID4B, ARL6IP4, ARL6IP6, ARMCX3, ARRB1, ATF2, ATF7, ATF7IP, ATG9A, ATL1, ATP13A1, ATP2A2, ATRX, ATXN2, ATXN2L, BACC1, BAG3, BAG6, BAIAP2L1, BASP1, BAZ1B, BCAR3, BCKDK, BCL9L, BCLAF1, BCLAF3, BIN1, BIRC6, BLOC1S3, BLTP3B, BMP2K, BNIP2, BNIP3, BNIP3L, BOD1L1, BOP1, BPTF, BRAP, BRD3, BRPF3, BUB1, BUD13, BYSL, C11orf58, C1orf21, C1orf35, C2CD2L, C2CD5, C9orf78, CAAP1, CAD, CALD1, CANX, CAP1, CASC3, CASK, CAST, CAV1, CAVIN1, CBX3, CBX4, CBX5, CBX8, CCDC18, CCDC6, CCDC61, CCDC82, CCDC86, CCDC9, CCDC9B, CCL22, CCNK, CCNL1, CCNL2, CD276, CD2BP2, CD44, CDC20, CDC23, CDC42BPB, CDC42EP3, CDC42EP4, CDK11A, CDK12, CDK13, CDK2, CDK7, CENPA, CENPC, CEP170, CEP55, CFL1, CFL2, CHAF1B, CHAMP1, CHD1, CHD2, CHD3, CHD4, CHERP, CHLSN, CHMP2B, CIC, CIT, CLASP1, CLASRP, CLIP1, CLK3, CLN3, CNOT12, CNOT2, COIL, COPA, COPS3, CPEB4, CSF1, CTNNA1, CTNND1, CTPS1, CTR9, CTTN, CTTNBP2NL, CUL4B, CXCR4, DAB2, DAB2IP, DAXX, DBN1, DBNL, DCAF6, DCAF8, DCBLD2, DDA1, DDX21, DDX24, DDX47, DDX51, DDX54, DEK, DHCR7, DHX16, DHX57, DIDO1, DIS3L2, DKC1, DLG1, DNAJC1, DNAJC17, DNMBP, DNMT1, DOCK7, DOCK9, DPF2, DPM1, DSN1, DSP, DST, DUS3L, DUT, DYNC1H1, DYNC1LI1, DYNC1LI2, DYRK1A, EAF1, EAPP, EDC3, EEF1B2, EEF1D, EFHD2, EHBP1, EHD2, EI24, EIF2A, EIF2B5, EIF2S2, EIF3C, EIF4B, EIF4EBP1, EIF4G1, EIF5B, ELF4, EMSY, ENTPD3, EPB41L2, EPHA2, EPHB2, EPN1, EPN2, EPRS1, EPS8L2, ERCC5, ERRFI1, ESF1, ESS2, EVA1A, EVI2B, EXOSC9, EZH2, F3, FAM76B, FARP1, FIP1L1, FKBP15, FLCN, FLII, FLNA, FLNB, FMNL1, FMNL2, FNBP4, FNTA, FOSL1, FOSL2, FOXA2, FOXK1, FOXK2, FRMD3, FRMD6, FTSJ3, FUNDC2, FXR2, G3BP1, GATAD2A, GBF1, GCFC2, GFPT1, GIGYF2, GIT1, GJA1, GNL1, GNL2, GOLGA4, GPATCH4, GPATCH8, GPN1, GPR39, GPS1, GPSM3, GSK3A, GTF2F1, GTF3C1, GYS1, H1-4, HACD3, HARS2, HCFC1, HDAC1, HDAC2, HDGF, HDGFL2, HELZ2, HEXIM2, HIRIP3, HJURP, HLA-A, HLA-B, HLA-C, HLA-E, HMGA1, HMGA2, HMGN1, HMGN3, HMGXB4, HNRNPA1, HNRNPA2B1, HNRNPA3, HNRNPC, HNRNPD, HNRNPH1, HNRNPK, HP1BP3, HRH1, HSF1, HSP90AA1, HSP90AB1, HSPA1A, HSPD1, HSPH1, HTATSF1, HUWE1, IARS1, IFI16, IGF2BP2, IL1RAP, IL6ST, ILF3, INCENP, ING5, IRF2BP1, IRF2BP2, IRF2BPL, IRS1, IRS2, ITGA5, ITPRID2, IWS1, JAG1, JMJD1C, JPT1, JUNB, KANK1, KAT7, KHDRBS1, KHSRP, KIAA1191, KIAA1671, KIDINS220, KIF1C, KIF20A, KLC1, KMT2A, KPNA2, KPNA3, KPNA5, KRI1, KRT18, KTN1, L1CAM, LARP1, LARP4, LARP4B, LARP7, LASP1, LAYN, LCOR, LCP1, LEMD2, LEMD3, LEO1, LIG1, LIG3, LIMA1, LIMCH1, LIN54, LMNA, LMNB1, LMO7, LPAR1, LRP12, LRRFIP1, LRRFIP2, LRWD1, LSM14A, LSR, LUC7L, LYN, MACROH2A1, MAGED2, MAP1B, MAP1S, MAP3K20, MAP4, MAP4K4, MAP7D1, MAPK14, MAPK1IP1L, MARCKS, MARCKSL1, MATR3, MAX, MBOAT7, MBP, MCM2, MCRIP1, MDC1, MECOM, MECP2, MED1, MED24, MEPCE, MET, MFAP1, MIA2, MIA3, MKI67, MLF2, MLPH, MMP1, MOCOS, MON1B, MORC2, MPHOSPH8, MPRIP, MPZL1, MRGBP, MRPS16, MSH6, MTCL1, MTDH, MYBBP1A, MYCBP2, MYEF2, MYH9, MYO18A, MYO1C, MYO9B, MYOF, NAA10, NAF1, NAGS, NAP1L4, NBAS, NBN, NCAPG, NCBP3, NCOA5, NCOR1, NCOR2, NDRG1, NDRG3, NECTIN1, NEDD4L, NELFE, NES, NEXN, NFIC, NGDN, NHERF1, NHERF2, NKAP, NKTR, NMD3, NMT1, NOB1, NOC2L, NOL8, NOLC1, NOM1, NOP14, NOP2, NOP56, NOP58, NOTCH2, NRBP1, NRDC, NSD2, NUCKS1, NUCLEOLIN, NUFIP2, NUMA1, NUP153, NUP214, NUP88, NUP98, OCIAD1, OGFR, OPTN, OSBP, OSBPL8, OSTF1, OSTM1, OTUD4, OXR1, PA2G4, PAFAH1B2, PAG1, PAICS, PALLD, PALM2AKAP2, PARD3, PARP1, PARVA, PATL1, PAXBP1, PAXX, PBDC1, PBX2, PBXIP1, PCBP2, PCF11, PCGF6, PCM1, PCSK9, PCYT1A, PDAP1, PDCD4, PDCL, PDE4D, PDLIM4, PDS5A, PDS5B, PEA15, PEAK1, PELP1, PGRMC1, PGRMC2, PHF12, PHF23, PHF3, PHIP, PHLDB2, PHRF1, PI4K2A, PI4KB, PIMREG, PKD2, PKM, PKN2, PKP2, PKP4, PLA2G4A, PLEC, PLEKHA6, PML, PNKP, PNN, PNPLA6, POGZ, POLD3, POLR1G, POLR2A, POM121, PPAN, PPHLN1, PPIG, PPP1R12A, PPP1R13L, PPP1R18, PPP1R2, PPP2R5D, PPP4R2, PPP6R3, PRCC, PRDM2, PRKAR1A, PRKAR2A, PRKCD, PROSER2, PRP4K, PRPF3, PRPF38B, PRPF40A, PRRC2A, PRRC2C, PSD3, PSIP1, PSMA3, PSMD1, PSMD2, PTDSS1, PTDSS2, PTGES3, PTMA, PTPN1, PTPN12, PTPN14, PTPN2, PUM1, PUM2, PURB, PWP1, PWWP2A, PXN, PYGO2, QSER1, QSOX2, RAB11FIP1, RAB11FIP5, RAB12, RAB8A, RACGAP1, RAD23B, RAF1, RALBP1, RALY, RANBP2, RB1, RBBP6, RBM10, RBM14, RBM15, RBM15B, RBM17, RBM25, RBM26, RBM33, RBM34, RBM39, RBM5, RBM8A, RBMX, RBMX2, RBMXL1, RCC1, RECQL5, REPS1, RERE, RETREG2, RETREG3, RFC1, RFFL, RFTN1, RICTOR, RIN1, RING1, RIOK1, RMDN3, RNF20, RPL4, RPLP0, RPLP2, RPRD1B, RPRD2, RPS27, RPS3, RPS6, RPTOR, RRAGC, RRAS2, RRBP1, RRP12, RRP1B, RRP8, RRP9, RSF1, RSL1D1, RSRC2, RTN4, RYBP, SAAL1, SACK1G, SAFB, SAMD4A, SART3, SCAF1, SCAF11, SCAF8, SCAMP2, SCAMP3, SCML2, SCRIB, SDAD1, SDC1, SEC16A, SEC31A, SEC61B, SEC62, SEMA4B, SERINC1, SET, SETD2, SETX, SF1, SF3B1, SF3B2, SGO1, SGPP1, SGTA, SH3KBP1, SH3PXD2A, SHC1, SIN3A, SIPA1L1, SIRT1, SLC12A4, SLC1A5, SLC20A1, SLC35A5, SLC35G2, SLC38A1, SLC4A1AP, SLC4A7, SLC7A6OS, SLC9A1, SLIRP, SLK, SLTM, SMARCA4, SMARCC1, SMARCC2, SMC1A, SMC3, SMC4, SMIM1, SNAPC5, SNIP1, SNRNP200, SNRNP70, SNTB2, SNW1, SON, SORBS3, SORT1, SP1, SP100, SPAG9, SPANXA1, SPANXB1, SPECC1, SPEN, SPTAN1, SPTBN1, SQSTM1, SRFBP1, SRRM1, SRRM2, SRRT, SRSF1, SRSF10, SRSF11, SRSF2, SRSF3, SRSF4, SRSF6, SRSF7, SRSF8, SRSF9, SSB, SSRP1, STAMBPL1, STIM1, STK10, STK11IP, STK39, STK4, STMN1, STRIP1, STT3B, STUB1, STX7, STXBP5, SUCO, SUDS3, SUMO1, SUN1, SUN2, SUPT6H, SUV39H2, SUZ12, SVIL, SYMPK, SYNM, SYNPO, SYTL4, TACC1, TACC2, TACC3, TANC2, TAOK1, TBC1D2B, TBC1D4, TCEA1, TCEAL3, TCF20, TCOF1, TCP1, TERF2IP, TEX2, TEX264, TGFBR2, TGOLN2, THOC2, THOC5, THRAP3, THUMPD1, TIMELESS, TJAP1, TJP1, TJP2, TLE3, TMBIM1, TMCC2, TMEM63B, TMF1, TMPO, TMSB4X, TMX1, TMX2, TNFRSF21, TOE1, TOMM20, TOMM34, TOP1, TOP2A, TOP2B, TOR1AIP1, TP53, TP53BP1, TPD52, TPD52L2, TPX2, TRA2A, TRA2B, TRAF1, TRAFD1, TRERF1, TRIM16, TRIM24, TRIM25, TRIM28, TRIP10, TRIP12, TRPS1, TTYH3, TXLNA, U2AF2, U2SURP, UBAP2L, UBE2E3, UBE2O, UBE4B, UBR4, UBR5, UBTF, UIMC1, UPF1, USP15, USP20, USP39, USP7, UTP14A, UTP18, UTP3, VAMP8, VAPB, VCL, VDAC1, VIM, VIRMA, VPS4B, WAC, WAPL, WDR33, WDR44, WFS1, WIZ, WNK1, WRNIP1, WWP2, XPR1, XRCC1, XRCC6, XRN2, YAP1, YBX1, YWHAQ, ZBTB7A, ZC3H13, ZC3H14, ZC3H18, ZC3H4, ZC3HAV1, ZDHHC5, ZEB1, ZFC3H1, ZFP36L1, ZFP91, ZFR, ZFYVE19, ZMYM4, ZMYND8, ZNF106, ZNF185, ZNF22, ZNF318, ZNF326, ZNF592, ZNF609, ZNF638, ZNF687, ZNRF2, ZRANB2, ZYX

Column: ccr-22-2535_supplementary_table_s1_suppts1.xlsx-Supp_Table_1-Unnamed_2
Caption: Table S1: Phosphorylated proteins expressed differently in αEPHA2-Cond and cIgG-Tr cells  Click here for additional data file
Genes (1048): AAK1, AASDHPPT, ABCC4, ABCC5, ABCF1, ABI2, ABL2, ABLIM1, ABRAXAS1, ACBD5, ACIN1, ACLY, ACO2, ACSS2, ACTG1, ACTN1, ACTN4, ADAM17, ADAM9, ADD1, ADD3, ADNP, ADRM1, ADSL, AFAP1, AFDN, AGFG1, AHCTF1, AHNAK, AHNAK2, AJUBA, AKAP11, AKAP13, AKAP17A, AKAP8, AKT1S1, ALG3, ALKBH5, ANKRD17, ANLN, ANTXR1, ANXA1, ANXA11, ANXA2, ANXA5, ANXA6, ANXA7, AP3B1, APBB1IP, APOB, ARFGAP1, ARHGAP1, ARHGAP12, ARHGAP23, ARHGAP29, ARHGAP5, ARHGEF12, ARHGEF2, ARHGEF26, ARID1A, ARID4A, ARID4B, ARL6IP4, ARL6IP6, ARMCX3, ARRB1, ATF2, ATF7, ATF7IP, ATG9A, ATL1, ATL3, ATP13A1, ATP1A1, ATP2A2, ATP5IF1, ATRX, ATXN2, ATXN2L, BACC1, BAG3, BAG6, BAIAP2L1, BASP1, BAZ1B, BCAR3, BCKDK, BCL9L, BCLAF1, BCLAF3, BIN1, BIRC6, BLOC1S3, BLTP3B, BMP2K, BNIP2, BNIP3, BNIP3L, BOD1L1, BOP1, BPTF, BRAP, BRD3, BRPF3, BUB1, BUD13, BYSL, C11orf58, C1R, C1orf21, C1orf35, C2CD2L, C2CD5, C9orf78, CAAP1, CAD, CALD1, CALM1, CALR, CALU, CANX, CAP1, CASC3, CASK, CAST, CAV1, CAVIN1, CBX3, CBX4, CBX5, CBX8, CCAR1, CCDC18, CCDC6, CCDC61, CCDC82, CCDC86, CCDC9, CCDC9B, CCL22, CCNK, CCNL1, CCNL2, CCT8, CD276, CD2BP2, CD44, CDC20, CDC23, CDC42BPB, CDC42EP3, CDC42EP4, CDC5L, CDK12, CDK13, CDK2, CDK7, CENPA, CENPC, CEP170, CEP55, CFL1, CFL2, CHAF1B, CHAMP1, CHD1, CHD2, CHD3, CHD4, CHERP, CHLSN, CHMP2B, CIC, CIMAP1D, CIRBP, CIT, CLASP1, CLASRP, CLIC1, CLIP1, CLK3, CLN3, CLTC, CNOT12, CNOT2, COIL, COPA, COPB2, COPS3, CPEB4, CSF1, CSRP1, CTNNA1, CTNND1, CTPS1, CTR9, CTSD, CTTN, CTTNBP2NL, CUL4B, CXCR4, DAB2, DAB2IP, DAXX, DBN1, DBNL, DCAF6, DCAF8, DCBLD2, DCHS1, DDA1, DDX21, DDX24, DDX47, DDX51, DDX54, DEK, DEPDC1B, DES, DHCR7, DHDDS, DHX16, DHX57, DHX9, DIDO1, DIS3L2, DKC1, DLG1, DNAJC1, DNAJC17, DNAJC7, DNMBP, DNMT1, DOCK7, DOCK9, DPF2, DPM1, DPYSL5, DSN1, DSP, DST, DUS3L, DUT, DYNC1H1, DYNC1LI1, DYNC1LI2, DYRK1A, EAF1, EAPP, EDC3, EEF1B2, EEF1D, EFHD2, EHBP1, EHD2, EI24, EIF2A, EIF2B5, EIF2S2, EIF3A, EIF3C, EIF3I, EIF4B, EIF4EBP1, EIF4G1, EIF5B, EIF6, ELF4, EMSY, ENO1, ENTPD3, EPB41L2, EPHA2, EPHB2, EPN1, EPN2, EPRS1, EPS8L2, ERBIN, ERCC5, ERP29, ERRFI1, ESAM, ESF1, ESS2, EVA1A, EVI2B, EXOSC9, EZH2, F3, FAM76B, FANCA, FARP1, FIP1L1, FKBP15, FLCN, FLII, FLNA, FLNB, FMNL1, FMNL2, FNBP4, FNTA, FOSL1, FOSL2, FOXA2, FOXK1, FOXK2, FRMD3, FRMD6, FTSJ3, FUNDC2, FUS, FXR2, G3BP1, GANAB, GATAD2A, GBF1, GCFC2, GFPT1, GIGYF2, GIT1, GJA1, GLS, GNL1, GNL2, GOLGA4, GOLIM4, GPANK1, GPATCH4, GPATCH8, GPN1, GPR39, GPS1, GPSM3, GRPEL1, GSK3A, GTF2F1, GTF3C1, GYS1, H1-4, H2AZ2, H2BC13, H3C15, H4C1, HACD3, HARS2, HCFC1, HDAC1, HDAC2, HDGF, HDGFL2, HECTD3, HELZ2, HEXIM2, HIRIP3, HJURP, HLA-A, HLA-B, HLA-C, HLA-E, HMCN2, HMGA1, HMGA2, HMGB1, HMGB3, HMGN1, HMGN3, HMGXB4, HNRNPA1, HNRNPA2B1, HNRNPA3, HNRNPC, HNRNPD, HNRNPH1, HNRNPH3, HNRNPK, HNRNPL, HNRNPU, HP1BP3, HRH1, HSF1, HSP90AA1, HSP90AB1, HSP90B1, HSPA1A, HSPA4, HSPA5, HSPA6, HSPA8, HSPA9, HSPD1, HSPH1, HTATSF1, HUWE1, IARS1, IFI16, IGF2BP2, IL1RAP, IL1RAPL1, IL6ST, ILF3, INCENP, ING5, IRF2BP1, IRF2BP2, IRF2BPL, IRS1, IRS2, ITGA5, ITGB1, ITPRID2, IWS1, JAG1, JMJD1C, JPT1, JUNB, KANK1, KAT7, KCNV2, KHDRBS1, KHSRP, KIAA1191, KIAA1671, KIDINS220, KIF19, KIF1C, KIF20A, KIF5B, KLC1, KMT2A, KPNA2, KPNA3, KPNA5, KRI1, KTN1, L1CAM, LAMC1, LARP1, LARP4, LARP4B, LARP7, LASP1, LAYN, LCOR, LCP1, LDHA, LEMD2, LEMD3, LEO1, LGALS1, LIG1, LIG3, LIMA1, LIMCH1, LIN54, LMNA, LMNB1, LMO7, LPAR1, LRP12, LRRFIP1, LRRFIP2, LRWD1, LSM14A, LSR, LUC7L, LUZP1, LYN, MACROH2A1, MAGED2, MAP1B, MAP1S, MAP3K20, MAP4, MAP4K4, MAP7D1, MAP7D3, MAPK14, MAPK1IP1L, MARCKS, MARCKSL1, MAST4, MATR3, MAX, MBOAT7, MBP, MCFD2, MCM2, MCRIP1, MDC1, MECOM, MECP2, MED1, MED24, MEPCE, MET, MFAP1, MIA2, MIA3, MKI67, MLEC, MLF2, MLPH, MMP1, MNT, MOCOS, MON1B, MORC2, MPHOSPH8, MPHOSPH9, MPRIP, MPZL1, MRGBP, MRPS16, MRPS23, MSH4, MSH6, MSN, MTCL1, MTDH, MTREX, MYBBP1A, MYCBP2, MYEF2, MYH9, MYO15A, MYO18A, MYO1C, MYO9B, MYOF, MYRF, NAA10, NAF1, NAGS, NAP1L4, NBAS, NBN, NCAPG, NCBP3, NCOA5, NCOR1, NCOR2, NDRG1, NDRG3, NECTIN1, NEDD4L, NELFE, NES, NEXN, NFIC, NGDN, NHERF1, NHERF2, NKAP, NKTR, NMD3, NMT1, NOB1, NOC2L, NOL8, NOLC1, NOM1, NOP14, NOP2, NOP56, NOP58, NOTCH2, NPM1, NRBP1, NRDC, NSD2, NSFL1C, NUCKS1, NUCLEOLIN, NUFIP2, NUMA1, NUP153, NUP214, NUP88, NUP98, OCIAD1, OGDH, OGFR, OPTN, OSBP, OSBPL8, OSER1, OSTF1, OSTM1, OTUD4, OXR1, P4HB, PA2G4, PAFAH1B2, PAG1, PAICS, PALLD, PALM2AKAP2, PARD3, PARP1, PARVA, PATL1, PAXBP1, PAXX, PBDC1, PBX2, PBXIP1, PCBP2, PCF11, PCGF6, PCM1, PCSK9, PCYT1A, PDAP1, PDCD4, PDCL, PDE4D, PDIA4, PDIA6, PDLIM4, PDS5A, PDS5B, PEA15, PEAK1, PELP1, PGK1, PGRMC1, PGRMC2, PHF12, PHF23, PHF3, PHF6, PHIP, PHLDB2, PHRF1, PI4K2A, PI4KB, PIMREG, PIWIL4, PKD2, PKM, PKN2, PKP2, PKP4, PLA2G4A, PLEC, PLEKHA6, PML, PNKP, PNN, PNPLA6, PODXL, POGZ, POLD3, POLR1G, POLR2A, POM121, PPAN, PPHLN1, PPIG, PPP1R12A, PPP1R13L, PPP1R18, PPP1R2, PPP2R5D, PPP4R2, PPP6R3, PRCC, PRDM2, PRKAR1A, PRKAR2A, PRKCD, PRKCSH, PROSER2, PRP4K, PRPF3, PRPF38B, PRPF40A, PRRC2A, PRRC2C, PSD3, PSIP1, PSMA3, PSMD1, PSMD2, PTBP1, PTDSS1, PTDSS2, PTGES3, PTMA, PTPN1, PTPN12, PTPN14, PTPN2, PUM1, PUM2, PURB, PWP1, PWWP2A, PXN, PYGO2, QSER1, QSOX2, RAB11FIP1, RAB11FIP5, RAB12, RAB8A, RACGAP1, RAD21, RAD23B, RAF1, RALBP1, RALY, RANBP2, RB1, RBBP6, RBM10, RBM14, RBM15, RBM15B, RBM17, RBM25, RBM26, RBM33, RBM34, RBM39, RBM5, RBM8A, RBMX, RBMX2, RBMXL1, RCC1, RCN1, RECQL5, REPS1, RERE, RETREG2, RETREG3, RFC1, RFFL, RFTN1, RICTOR, RIN1, RING1, RIOK1, RMDN3, RNF20, RPL3, RPL31, RPL4, RPLP0, RPLP2, RPRD1B, RPRD2, RPS19, RPS27, RPS3, RPS6, RPTOR, RRAGC, RRAS2, RRBP1, RRP12, RRP1B, RRP8, RRP9, RSF1, RSL1D1, RSRC2, RTN4, RYBP, S100A11, S100A6, SAAL1, SACK1G, SAFB, SAFB2, SAMD4A, SART3, SCAF1, SCAF11, SCAF8, SCAI, SCAMP2, SCAMP3, SCML2, SCRIB, SDAD1, SDC1, SEC16A, SEC22B, SEC31A, SEC61B, SEC62, SEMA4B, SERINC1, SET, SETD2, SETX, SF1, SF3B1, SF3B2, SFN, SGO1, SGPP1, SGTA, SH2D4B, SH3KBP1, SH3PXD2A, SHC1, SIN3A, SIPA1L1, SIPA1L3, SIRT1, SLC12A4, SLC1A5, SLC20A1, SLC25A5, SLC35A5, SLC35G2, SLC38A1, SLC39A7, SLC4A1AP, SLC4A7, SLC7A6OS, SLC9A1, SLIRP, SLK, SLTM, SMARCA4, SMARCC1, SMARCC2, SMC1A, SMC3, SMC4, SMIM1, SNAPC5, SNED1, SNIP1, SNRNP200, SNRNP70, SNTB2, SNW1, SON, SORBS3, SORT1, SP1, SP100, SPAG9, SPANXA1, SPANXB1, SPECC1, SPEN, SPTAN1, SPTBN1, SQSTM1, SRFBP1, SRP68, SRRM1, SRRM2, SRRT, SRSF1, SRSF10, SRSF11, SRSF2, SRSF3, SRSF4, SRSF5, SRSF6, SRSF7, SRSF8, SRSF9, SSB, SSBP1, SSRP1, STAMBPL1, STIM1, STK10, STK11IP, STK39, STK4, STMN1, STRIP1, STT3B, STUB1, STX7, STXBP5, SUCO, SUDS3, SUMO1, SUN1, SUN2, SUPT6H, SUV39H2, SUZ12, SVIL, SYMPK, SYNCRIP, SYNM, SYNPO, SYTL4, TACC1, TACC2, TACC3, TAF15, TAGLN2, TANC2, TAOK1, TBC1D2B, TBC1D4, TCEA1, TCEAL3, TCF20, TCOF1, TCP1, TERF2IP, TEX2, TEX264, TFRC, TGFBR2, TGOLN2, THOC2, THOC5, THRAP3, THUMPD1, TIMELESS, TIMP4, TJAP1, TJP1, TJP2, TLE3, TMBIM1, TMCC2, TMEM63B, TMF1, TMPO, TMSB4X, TMX1, TMX2, TNFRSF21, TOE1, TOMM20, TOMM34, TOP1, TOP2A, TOP2B, TOR1AIP1, TOR1AIP2, TP53, TP53BP1, TPD52, TPD52L2, TPI1, TPX2, TRA2A, TRA2B, TRAF1, TRAFD1, TRERF1, TRIM16, TRIM24, TRIM25, TRIM28, TRIP10, TRIP12, TRPS1, TTYH3, TUBA1C, TXLNA, U2AF2, U2SURP, UBAP2L, UBC, UBE2E3, UBE2O, UBE4B, UBR4, UBR5, UBTF, UIMC1, UPF1, USP15, USP20, USP39, USP7, UTP14A, UTP18, UTP3, VAMP8, VAPB, VCL, VCP, VDAC1, VIRMA, VPS4B, WAC, WAPL, WDR33, WDR44, WDR77, WFS1, WIZ, WNK1, WRNIP1, WWP2, XPR1, XRCC1, XRCC6, XRN2, YAP1, YBX1, YWHAB, YWHAE, YWHAG, YWHAH, YWHAQ, YWHAZ, ZBED6, ZBTB7A, ZC3H13, ZC3H14, ZC3H18, ZC3H4, ZC3HAV1, ZDHHC5, ZEB1, ZFC3H1, ZFP36L1, ZFP91, ZFR, ZFYVE19, ZMYM4, ZMYND8, ZNF106, ZNF121, ZNF185, ZNF22, ZNF318, ZNF326, ZNF592, ZNF609, ZNF638, ZNF687, ZNF726, ZNRF2, ZRANB2, ZYX

Column: ccr-22-2535_supplementary_table_s5_suppts5.xlsx-Sheet1-Supplementary_Table_S5
Caption: Table S5: GO analysis of the shRNA screen in αEPHA2-Cond cells  Click here for additional data file
Genes (107): ACTN3, ACTR3, ACVR1, ADD3, AGAP2, AP2M1, APBB1, API5, ARG1, ARHGAP10, ATF3, AURKA, AURKB, BMI1, BMPR1A, BMX, CAMK1D, CD151, CD81, CDC42, CDK4, CDK6, CHMP2A, CREB3, CX3CL1, CYFIP1, DACT1, DDR2, E2F1, EAF2, EDN1, EGFR, EIF2AK3, FBLIM1, FER, FGFBP1, FOSL1, GBF1, GDF5, GNAS, GRB2, HDAC2, HGS, HLA-A, HSPA9, HSPE1, KRAS, KRT18, LMLN, LTBP3, MAD2L1, MERTK, MTDH, MTOR, MYC, MYO1C, MYO1D, NCK1, NES, OPA1, PAK1, PALS1, PARD3, PER1, PHLPP1, PIP5K1C, PKD2, PMAIP1, PPP2R1A, PPP3CC, PRKAG1, PRKCD, PRMT5, PRNP, RAB3IP, RASA2, RASA3, RGS3, RPS7, RSL1D1, SAV1, SERBP1, SGSM3, SH3BGRL3, SHROOM2, SIAH2, SMAD2, SNAP23, SRC, STK3, STK40, STX3, SUPT16H, SYMPK, THBS1, TLN1, TNIK, TNK2, TP63, TRIO, TRIP6, TSC2, TTK, TXN, WNT9A, YES1, ZBTB16

Column: ccr-22-2535_supplementary_table_s3_suppts3.xlsx-Sheet1-Supplementary_Table_S3
Caption: Table S3: GO analysis of phosphorylated proteins differentially expressed in αEPHA2-Cond and cIgG-Tr cells  Click here for additional data file
Genes (47): ACTG1, ARID1A, ATRX, CANX, CLIP1, CLN3, CTNND1, CTSD, DYRK1A, FOSL2, HLA-A, HMGA1, HMGA2, HSP90AB1, HSP90B1, HSPA1A, ITGA5, ITGB1, JUNB, L1CAM, LCP1, LGALS1, LIMA1, LMNA, MDC1, NHERF1, NPM1, P4HB, PALLD, PKP2, PLEC, PML, PPP1R12A, PRKAR1A, PTPN1, PTPN2, RALBP1, RCC1, RRAS2, RTN4, SEMA4B, SETD2, SMC3, SQSTM1, SRSF6, STIM1, TNFRSF21

Column: ccr-22-2535_supplementary_table_s7_suppts7.xlsx-Sheet1-Supplementary_Table_S7
Caption: Table S7: GO analysis of the BioID assay  Click here for additional data file
Genes (122): ABI1, ABI2, ABL2, ABLIM1, ADD1, ADD3, AKAP12, ANK3, APBB2, APP, ARRB2, ATP1B3, ATP2B1, ATP2B4, BSG, CADM4, CASK, CBL, CCDC88A, CDC42EP1, CDH2, CDK5, COBL, CTNNA1, CTNNB1, CTNND1, CXADR, CYFIP1, CYFIP2, DAB2IP, DAG1, DLG1, DLG3, DMD, DSC2, DSG2, DST, EFNB2, EGFR, EPB41L2, EPB41L4B, EPB41L5, EPHA3, EPHA4, EPS8, ERBB2, ERBB4, EXOC4, FERMT2, FRS2, GAB1, HSPB1, IGF1R, IGF2R, INPPL1, INSR, ITGA2, ITGA4, ITGA6, ITGA7, ITGAV, ITGB1, JUP, MACF1, MAP4K4, MARK2, MCAM, MET, MPP7, MPRIP, MPZL1, NEDD4L, NF2, NHS, NOTCH2, NPHP1, NUMB, OCLN, OPA1, PALM, PALS1, PARD3, PARD6A, PARD6B, PDIA3, PEAK1, PHACTR4, PHLDB2, PICALM, PIK3CA, PIK3R1, PIK3R2, PIP5K1A, PKP4, PLEKHA7, PLXNB2, PPFIA1, PPFIBP1, PPP1R13B, PPP1R9A, PRKCI, PTK7, PTPRM, ROBO1, ROBO2, ROCK1, ROCK2, ROR2, SCAMP1, SCRIB, SEMA4C, SEMA6A, SNAP23, SRC, SRGAP2, STEAP3, UNC5B, UNC5C, VAMP3, VANGL2, XPR1, YES1

Column: ccr-22-2535_supplementary_table_s4_suppts4.xlsx-Sheet1-Supplementary_Table_S4
Caption: Table S4: Hits from the genome-wide shRNA screen in αEPHA2-Cond cells  Click here for additional data file
Genes (731): ABCA2, ACAN, ACO2, ACOX1, ACRV1, ACTN3, ACTR3, ACVR1, ADAMTS15, ADCK1, ADCY1, ADD3, ADGRF3, ADGRF4, ADGRV1, AFF4, AFP, AFTPH, AGAP2, AGBL3, AKAP17A, AKR1B1, AKT3, ALDOA, ALG3, AMELX, ANAPC10, ANKRD30A, ANKRD6, ANO5, AP1M1, AP2M1, APBB1, API5, APOBEC3F, APPBP2, AQR, ARG1, ARGLU1, ARHGAP10, ARHGAP11A, ARL6IP4, ARMC6, ASPHD1, ASTN2, ATAD2, ATF3, ATMIN, ATP10A, ATP6V0D2, AURKA, AURKB, AVEN, AWAT1, AXDND1, BABAM2, BACC1, BEST4, BLOC1S4, BMI1, BMPR1A, BMX, BOC, BRIX1, BTNL9, C1orf122, C6, CA4, CABP1, CACNA1H, CACNA2D3, CACNG5, CALCR, CAMK1D, CAMKK1, CARD11, CARD14, CARD6, CARF, CC2D1A, CCBE1, CCDC149, CCDC27, CCDC68, CCDC71, CCDC78, CCL27, CCNK, CCT3, CCT8L2, CD151, CD320, CD81, CDC42, CDC45, CDCA7, CDH7, CDK4, CDK5RAP3, CDK6, CDK9, CDKL3, CDNF, CDS1, CEACAM4, CENPT, CENPV, CEP57, CEP70, CEP72, CER1, CHCHD7, CHGB, CHMP2A, CHST15, CIDEC, CLDN16, CLEC18B, CLHC1, CLK2, CLNS1A, CLXN, CNPY1, CNPY2, COMMD3, COMMD8, COPS2, COPS3, COX17, COX6B2, COXFA4L2, CPA2, CPPED1, CREB3, CRYBA4, CRYGA, CRYGB, CSAG1, CSHL1, CTDSP2, CUL9, CWC22, CX3CL1, CYFIP1, CYLC2, CYP2B6, DACT1, DAPP1, DAZAP1, DBF4, DCAF11, DDOST, DDR2, DDX18, DDX49, DEK, DERL3, DHDDS, DHX29, DHX30, DLGAP4, DNAJC21, DNAJC8, DNAJC9, DOCK2, DONSON, DPH1, DPY19L4, DPY30, DROSHA, DTNB, DUOXA1, DUOXA2, DYNLT5, E2F1, EAF2, EARS2, EDC4, EDEM3, EDF1, EDN1, EFTUD2, EGFR, EIF2AK3, EIF2B3, EIF2S2, EIF2S3, EIF4ENIF1, ELAC1, EMC1, EMG1, ENPP1, ENTPD8, EOGT, EPS15, ERGIC1, ERGIC2, ERLIN1, EXPH5, F8A1, FAM107A, FAM171B, FAM186B, FAM3B, FANCB, FASTKD4, FAT2, FATE1, FBL, FBLIM1, FBXO3, FBXO6, FBXW5, FCHO1, FCRL5, FER, FEV, FGFBP1, FOS, FOSL1, FOXK1, FRA10AC1, FRRS1L, FRS3, FTSJ3, FUNDC2, GABPB1, GAS2L3, GBF1, GCG, GCKR, GCN1, GDF5, GEM, GINM1, GINS4, GIPR, GMPPA, GNAS, GNB3, GOLGA1, GOLGA3, GOLM1, GP2, GP5, GPBP1, GPC6, GPR19, GRB2, GRHL3, GRIK1, GRIPAP1, GRP, GSK3A, GTF3C3, H1-4, H4C1, HABP4, HBP1, HCN2, HDAC2, HEATR1, HEBP2, HEPACAM2, HGS, HHIPL1, HINT3, HLA-A, HLA-DQA2, HLA-DRB3, HMGCS2, HNRNPD, HNRNPM, HS6ST3, HSCB, HSPA9, HSPE1, HTATIP2, HTR3B, HUS1B, ICE2, IFIT1, IFT172, IFT80, IGFL1, IGFL3, IGFN1, IL17RD, IL17RE, IMP4, INIP, INTS9, IQCC, ISCA2, ISY1, KCNK6, KCTD14, KCTD16, KCTD20, KCTD7, KIF15, KIRREL1, KLHL14, KLHL24, KLK10, KLRC2, KNSTRN, KPNA2, KRAS, KRT13, KRT18, KRT24, KRT6C, KRT81, L3HYPDH, L3MBTL4, LAMTOR2, LARP1, LAT2, LCORL, LEAP2, LHFPL3, LHFPL4, LHFPL6, LIG1, LMLN, LPAR4, LPIN1, LPIN2, LRP2BP, LRRC4, LRRTM1, LSM7, LTBP2, LTBP3, LYRM4, MAD2L1, MAGEA4, MAGEB10, MAML1, MAN2C1, MAP3K10, MAP4K1, MAP4K5, MAP7, MARCHF1, MARCO, MCEE, MCM5, MCM7, MDN1, MEA1, MED7, MERTK, MFAP3L, MGAT4B, MICAL1, MINPP1, MIPOL1, MIS18A, MLANA, MLLT10, MMP26, MORF4L2, MPHOSPH6, MPL, MPPED1, MRO, MRPL40, MRTO4, MSRB3, MTCP1, MTDH, MTOR, MVP, MYC, MYH7B, MYO1C, MYO1D, MYO3B, NAE1, NANOS1, NAPA, NAT10, NAT8, NCAPG2, NCK1, NDC1, NEK3, NELFA, NES, NIPA2, NIPBL, NIPSNAP1, NKAP, NKAPL, NKX3-1, NLN, NME9, NOB1, NOC4L, NOXRED1, NRXN2, NSL1, NSMF, NT5C1A, NT5C3A, NUCKS1, NUDCD3, NUF2, NUP210L, NUP54, NUP58, NUP88, NUP93, NWD1, OBP2A, OCA2, ODAD1, OPA1, OR10Z1, OR7A5, ORAI3, ORC1, OXA1L, P2RY13, P4HA1, PABIR2, PAICS, PAK1, PALS1, PAPOLA, PARD3, PAXBP1, PCBD2, PCDHA1, PCDHA7, PCDHGB1, PCLAF, PDP2, PDXP, PDZD8, PER1, PFDN2, PFDN6, PHC1, PHKA2, PHKB, PHLPP1, PIGT, PIK3C2A, PIK3C2G, PIK3C3, PIP, PIP5K1C, PITPNA, PITPNM2, PIWIL4, PKD2, PKM, PLA2G7, PLEKHJ1, PLIN5, PMAIP1, PODN, POLR1D, POLR2H, POLR2I, POTEB, POTED, PPP2R1A, PPP2R3A, PRDX2, PRDX5, PRELID1, PRKAG1, PRKCD, PRKRA, PRMT5, PRNP, PRPF38B, PSD2, PSMA2, PSMA3, PSMA6, PSMB3, PSMB7, PSMC4, PSMD11, PSMD14, PSMD3, PSMD6, PTCH2, PTMA, PWWP2B, RAB29, RAB3IP, RAE1, RAPGEFL1, RARS1, RASA2, RASA3, RASL11B, RASSF9, RBAK, RBKS, RBM28, RBP4, RCOR2, RDH16, RDH5, RERGL, RFC2, RGCC, RGS3, RHOT2, RIMKLB, RIMS1, RLN1, RMDN2, RNASE2, RNF123, RNF138, RPE65, RPF2, RPL10A, RPL14, RPL23A, RPL27A, RPL35, RPL35A, RPL41, RPL6, RPL7A, RPS11, RPS23, RPS7, RRM1, RRP12, RSL1D1, RSPO4, RTF1, RUMY1, RUVBL2, RYBP, S100A14, S100A16, S100G, SAA1, SAMM50, SART3, SAV1, SCIMP, SCO2, SCYL2, SDHB, SEC31A, SEC61A1, SEMG2, SERBP1, SERPINB1, SERPINH1, SF3A1, SF3A2, SF3B1, SF3B3, SGSM3, SH2D1A, SH3BGRL3, SH3BP5, SH3GLB2, SHROOM2, SIAH2, SIRAL1, SIRAL2, SIX6, SLC10A4, SLC10A5, SLC25A16, SLC25A37, SLC25A44, SLC29A2, SLC35A4, SLC35F6, SLC44A4, SLC5A9, SLFN5, SLIRP, SMAD2, SMARCD1, SMC3, SMCR8, SMG1, SMPX, SMUG1, SNAP23, SNAP47, SNAPIN, SNCAIP, SNRPA, SNRPC, SNX3, SPAG1, SPAST, SPATA32, SPC24, SPDYE8, SPMAP2, SRARP, SRC, SRMS, SRPK3, SRRM2, SRSF1, SRSF10, SRSF2, SRSF4, ST3GAL2, STK3, STK40, STN1, STRADA, STX3, STX5, SUMO1, SUMO3, SUPT16H, SWSAP1, SYMPK, TAF1L, TAS1R2, TAS2R10, TAS2R5, TC2N, TCEAL9, TET1, TEX11, THBS1, THOC5, THRB, TIE1, TIMM10, TLN1, TMBIM1, TMEM132B, TMEM135, TMEM18, TMEM208, TMEM216, TMEM267, TMEM68, TMEM79, TMTC4, TNIK, TNK2, TNKS2, TNRC6A, TOPBP1, TOR2A, TP63, TPD52L1, TPP2, TRA2A, TREML1, TRIM33, TRIM49, TRIO, TRIP13, TRIP6, TRMT9B, TSC2, TSGA10, TSNARE1, TSPAN18, TSPYL2, TSSK2, TTC22, TTC33, TTK, TUBA1B, TXK, TXN, TXNDC2, UBA3, UGT2B7, UNKL, UROC1, USP12, USP44, UTP11, VPS13D, VPS37B, VPS50, VPS9D1, VRK3, WFDC13, WNT10A, WNT9A, XIRP2, XPA, XPO1, YAE1, YARS2, YES1, YKT6, YRDC, ZBBX, ZBTB16, ZBTB17, ZBTB48, ZKSCAN8, ZMAT5, ZMYND12, ZNF124, ZNF174, ZNF175, ZNF227, ZNF232, ZNF266, ZNF300, ZNF365, ZNF398, ZNF430, ZNF44, ZNF443, ZNF470, ZNF570, ZNF575, ZNF607, ZNF704, ZNF774
